Paper: PMC11726462
Gene lists read by software from the paper's tables and supplementary files (Rummagene). Names were converted to human gene symbols, whatever the organism studied; row order is not kept.

Column: 41559_2024_2571_MOESM2_ESM.xlsx-Supplementary_Table_5-Unnamed_2
Genes (587): ABAT, ABCG1, ABI1, ACACA, ACOX3, ACSL6, ACTN1, ACTR3, ADAM32, ADAMTS13, ADAMTS2, ADAT1, ADCY6, ADCY9, ADCYAP1, ADGRD1, ADGRD2, ADORA2B, AGBL1, AGRP, AHRR, ALOX5AP, AMN, AMPD3, ANGPTL4, ANKFY1, ANKRD17, ANKRD55, ANXA9, AP1M1, AP2B1, APC2, AQP11, AQP12B, ARFGEF1, ARHGAP27, ARHGEF17, ARHGEF3, ARHGEF38, ARID1B, ARK2C, ASB2, ASB7, ASIC2, ASPRV1, ATCAY, ATP2A3, ATP6V1A, ATP8B3, AURKB, AZU1, B2M, B3GNT6, B4GALNT4, BAHCC1, BANP, BCL11A, BIN1, BKGD, BLTP1, BLTP3A, BMPER, BSG, BTBD1, C10orf120, C16orf86, C1orf159, C5orf47, CA13, CACNA1B, CALD1, CAND2, CAPN3, CARS1, CATSPERG, CBFA2T3, CCDC141, CCDC152, CCDC74A, CCDC88C, CCN2, CCND3, CCNF, CCNP, CD247, CD36, CD44, CDC123, CDH1, CDKAL1, CELF2, CELSR1, CEP15, CEP170, CEP20, CEP250, CEP89, CERCAM, CFAP410, CFAP46, CFAP68, CFAP70, CFAP77, CFD, CFLAR, CHD7, CHRAC1, CHURC1-FNTB, CIMIP5, CKAP2, CLDN24, CLIC6, CLUH, CLUL1, CNN2, CNNM2, CNTN5, COBLL1, COG5, COL15A1, COL4A3, COL9A1, COL9A3, COMMD6, COQ5, CPB2, CPEB3, CPM, CPZ, CRTAC1, CSMD1, CTNND2, CTR9, CUEDC1, CWF19L1, CYP27C1, CYP4V2, DCAF7, DCLK1, DCUN1D2, DECR2, DENND5A, DENND6B, DGKB, DHRS4, DICER1, DIP2C, DISP3, DLGAP1, DMRT3, DNAAF9, DNAJC12, DNPEP, DOCK4, DPEP1, DPP10, DPP6, DPYSL5, DSG4, DST, ECI1, ECSIT, EDNRA, EED, EFCAB13, EGFR, EIPR1, ELOB, EMC2, ENOX1, EPHB1, ERCC1, ERN1, EVC, EXD3, EXOC3, EXOC5, EXOSC7, F2RL1, FA2H, FAAP20, FAM222B, FAM50B, FANCC, FBLN7, FBN1, FBXL17, FCGBP, FDX1, FER, FGGY, FHAD1, FN3K, FNIP2, FOXR1, FRMD4A, FSTL4, FTSJ3, FUCA1, FYB1, GADL1, GAK, GALP, GALR3, GCFC2, GCNT2, GGNBP2, GGTA1, GJA3, GLB1L2, GLRA1, GMDS, GNA11, GNAI2, GNPNAT1, GPR148, GPR20, GPR39, GRID2, GRIK5, GRIN3A, GRK1, GSN, GTF2A1, HES2, HEXB, HIP1, HLA-DQB2, HNRNPC, HS2ST1, HSDL2, HYCC2, IFIT5, IGSF23, IL15, IL6ST, ING4, IPO4, IQCN, ITM2B, ITSN2, KAT8, KATNA1, KBTBD13, KCNC4, KCNH1, KCP, KDSR, KIAA1671, KIF25, KIF26A, KLHL12, KLHL18, KSR1, LCMT1, LDHC, LETM2, LIMS1, LMBR1, LMOD1, LOXHD1, LRIG1, LRIG2, LRP11, LRRC9, LRRCC1, LTB4R, LTBP3, MAD1L1, MAGI2, MAN2A2, MAN2C1, MAP2K7, MAP3K7CL, MAP7, MARCHF1, MAST4, MBLAC1, MCF2L, MDM4, MED16, MED18, MELTF, MFHAS1, MIER2, MLST8, MMP15, MMP16, MORC2, MOXD1, MRPL20, MRPS21, MSH4, MSRB2, MTHFSD, MUC16, MUC4, MVB12B, MYH13, MYOF, MYOM2, MYT1, MYT1L, NCAPG2, NDUFS7, NEUROD4, NKPD1, NLRC5, NLRP11, NLRP6, NMI, NOTUM, NPAS1, NRG1, NSUN4, NT5DC1, NTN1, NTNG2, NTSR1, NUBP1, NUDCD3, NUP214, NUP58, NXN, NXT1, OAF, OGFOD3, OPCML, OPRL1, OR1B1, OR2T4, OSBP2, OSMR, OTOS, OTUB1, OXR1, PAIP2, PAK2, PANX1, PANX2, PAQR5, PARD6G, PARP1, PARP11, PARVB, PCBP1, PCDHB4, PCGF3, PCSK2, PCSK5, PCSK9, PDGFRA, PDK1, PEAR1, PECR, PFKFB4, PFKL, PGLS, PGLYRP2, PGM5, PHF11, PICALM, PIEZO1, PIK3C2B, PIK3C2G, PIK3CD, PIP5KL1, PIWIL1, PKIA, PLA2G4E, PLD3, PLD6, PLEKHA6, PLEKHA8, PLEKHB2, PLEKHG6, PLSCR2, PNPT1, POFUT2, POMC, PPFIBP2, PPM1L, PPP2R2D, PRDM11, PRDM15, PRIMA1, PRKCA, PRKG1, PRMT3, PROSER3, PRRC2C, PRSS22, PRSS55, PSMD7, PTDSS2, PTPN21, PTPRE, PTPRM, PTPRN2, PTPRO, PYHIN1, QTMAN, RAB40C, RAD51B, RAF1, RARG, RASA3, RASAL1, RASGEF1C, RASSF8, RB1CC1, RBFOX1, RBFOX3, RET, RGS20, RHBG, RHOQ, RIMKLB, RINL, RIOX2, RIPK4, RIPOR1, RNF14, RNF168, RNF186, RNF207, RPL13, RPL19, RPRD1B, RPS6KA2, RRP15, RSRC1, SAAL1, SALL1, SALL2, SBK1, SCARB1, SCD5, SCYL1, SDK1, SDK2, SDS, SEC23A, SEL1L, SEMA4F, SENP8, SEPTIN4, SEPTIN9, SERGEF, SERINC5, SFXN2, SFXN5, SGO1, SH3GL1, SH3RF3, SHCBP1L, SHH, SLC15A3, SLC16A3, SLC25A36, SLC26A5, SLC3A1, SLC41A2, SLC46A2, SLC47A1, SLC49A3, SLC6A12, SLC6A15, SLC6A18, SLC7A5, SLC9A3, SLFN12L, SLX9, SMARCA4, SMG6, SNTG2, SNX16, SNX2, SOS2, SOX30, SPAST, SPATA45, SPATS2, SPG7, SPTLC1, SSH2, SSTR5, SSUH2, ST18, ST6GALNAC6, STARD13, STEAP3, STK32C, STKLD1, STX8, TAB2, TADA2B, TBC1D5, TBPL2, TCF25, TELO2, TENM3, THAP4, THRB, THSD4, TIAM1, TIMCC, TIRAP, TLCD4-RWDD3, TLN2, TM2D3, TMEFF2, TMEM132A, TMEM161A, TMEM163, TMEM167B, TMEM177, TMEM200B, TMEM247, TMEM263, TMEM266, TMEM8B, TNFRSF10D, TNFRSF11A, TNFRSF8, TOLLIP, TOP1MT, TOP6BL, TOR4A, TP73, TPO, TPPP, TRAPPC12, TRIM31, TRIO, TRIQK, TRPM1, TRPV1, TTC16, TTC7A, TXNRD3, UBE2L6, UBE2U, UBLCP1, UBXN2B, UCK2, USH2A, USO1, USP12, VGLL3, VPS13B, VWF, WDR19, WDR37, WDR45B, WDR89, WFDC2, WLS, WNT11, WNT3A, WWOX, XPO7, ZBED8, ZBED8L, ZBTB25, ZDHHC19, ZDHHC7, ZFP69B, ZFR2, ZNF106, ZNF174, ZNF227, ZNF281, ZNF354C, ZNF395, ZNF419, ZNF491, ZNF57, ZNF595, ZNF596, ZNF71, ZNF765, ZNF771, ZNF778, ZNHIT3, ZPLD1, ZSCAN5A

Column: 41559_2024_2571_MOESM2_ESM.xlsx-Supplementary_Table_5-Unnamed_16
Genes (42): ANKLE2, ASB13, BBS4, BTAF1, BTBD1, CATSPER2, CCDC88C, CCNP, CHN2, CLDN23, CLUH, CMTM3, COL9A1, DYM, FCGBP, GID4, GSTO2, HCAR1, HLX, LRIG1, LRRC14B, LRRC58, MAN2C1, MORC2, MYADML2, NGDN, NTRK2, PDE6B, PDZD7, PGM5, PNPLA6, PSMC2, S100A13, SBK1, SNRPF, SPAG9, SUSD5, TMEM216, TPD52, TRPM4, ZNF502, ZSCAN5A

Column: 41559_2024_2571_MOESM2_ESM.xlsx-Supplementary_Table_6-Unnamed_7
Genes (6): CLDN23, CROCC, MYADML2, PSMC2, TMEM216, ZNF707

Column: 41559_2024_2571_MOESM2_ESM.xlsx-Supplementary_Table_8-Unnamed_11
Genes (33): KLF11, KLF12, KLF15, MAZ, NRF1, PATZ1, PLAGL1, SMAD3, SP1, SP3, SP4, TCFL5, TFAP2A, TFAP2C, TFAP4, TFDP1, THAP1, ZBTB14, ZBTB49, ZFX, ZIC1, ZIC2, ZIC3, ZIC4, ZIC5, ZNF148, ZNF281, ZNF454, ZNF574, ZNF610, ZNF692, ZNF740, ZNF93

Column: 41559_2024_2571_MOESM2_ESM.xlsx-Supplementary_Table_9-Unnamed_2
Genes (173): ABAT, ACOX3, ADAM18, ADAMTS2, ADARB2, AHRR, AKT1, ANKRD17, APPL2, ARHGAP44, ARHGEF38, ARPC5L, ARPP21, ASAP3, ATP6V1B2, ATP8B3, BCLAF1, BMPER, C1orf159, C5orf47, CALD1, CAMTA1, CARF, CBFB, CCDC74A, CCDC90B, CD163, CD247, CDH9, CELF2, CENPK, CES4A, CFAP36, CFAP46, CHLSN, CNTN1, COBLL1, CORO1C, CPNE4, CSDE1, CWC27, DECR2, DIP2C, DLG2, DLGAP4, DPP10, DPP6, EED, EFCC1, EIPR1, ELOB, EXD3, EXOC3, EXOSC7, FA2H, FAM107B, FAR2, FUT1, GADL1, GATA6, GCNT2, GDPD5, GEMIN6, GOLPH3, GPATCH2, GRIK4, GRIP2, GRM8, HGFAC, HIP1, IFFO2, IL32, INKA2, IQCB1, IQCE, JMY, JUP, KANSL2, KCNH1, KCNJ2, KCNK4, L3MBTL3, LIMS1, LPIN1, LPIN2, LRRC56, LTBP1, MAN2B2, MAP2K5, MAP7, MIER2, MLST8, MMAB, MOB2, MPG, MSH4, MTHFSD, NCK2, NDEL1, NPAS1, OPCML, OTUB1, PALM2AKAP2, PARD6G, PBX3, PCGF3, PCSK2, PCSK5, PECR, PGLS, PGM5, PLEKHA6, PLEKHG1, POMC, PPM1N, PRKAG2, PRMT3, PSMG3, PTHLH, PTPRM, RAB40C, RASSF8, RBFOX1, RBFOX3, RCOR1, RERE, RINL, RIPOR1, RNF14, RNF168, RPL19, SAAL1, SCAF4, SCN5A, SFXN5, SH3GL1, SH3GLB1, SH3RF3, SHCBP1L, SHH, SIGLEC10, SIPA1L1, SLC28A2, SLC3A1, SLC45A4, SLC47A1, SLC6A15, SMCHD1, SOX30, STEAP3, TBC1D5, TENM2, TFDP1, THRB, TIRAP, TLE6, TMTC1, TNFRSF10D, TNKS, TRMO, TTC29, UBLCP1, UNC13B, URI1, USP24, VPS25, VWF, WDR19, WWOX, YTHDC1, ZNF174, ZNF212, ZSWIM6

Column: 41559_2024_2571_MOESM2_ESM.xlsx-Supplementary_Table_9-Unnamed_16
Genes (27): ADPRHL1, AHSA1, CATSPER2, CDH1, CDO1, FBXO21, GIPC3, GRTP1, GXYLT1, H2BC5, LDLRAD3, MRAS, MYADML2, NEURL1B, PDZD7, PGD, PLCG1, PPFIBP2, PSMC2, PTPN4, SAR1B, SH3PXD2A, SMARCA2, SPTAN1, SPTBN2, ZNF124, ZNF502
